Source: Rummagene, which extracts columns of genes from supplementary tables. Genes are given as human symbols even where the study used another organism, and not in the table's order.

Genes (30): AMBRA1, APOL1, ARNT, ARSA, ARSB, ATF4, ATF6, ATG10, ATG12, ATG16L1, ATG16L2, ATG2A, ATG2B, ATG3, ATG4A, ATG4B, ATG4C, ATG4D, ATG5, ATG7, ATG9A, ATG9B, ATIC, BAG1, BAG3, BAK1, BAX, BCL2, BCL2L1, BECN1
Column: Data_Sheet_1.DOCX-0-Autophagy_genes
Caption: A list of 232 autophagy genes  Click here for additional data file

Genes (29): ATG101, BID, BIRC5, BIRC6, BNIP1, BNIP3, BNIP3L, CALCOCO2, CAMKK2, CANX, CAPN1, CAPN10, CAPN2, CAPNS1, CASP1, CASP3, CASP4, CASP8, CCL2, CCR2, CD46, CDKN1A, CDKN1B, CDKN2A, CFLAR, CHMP2B, CHMP4B, CLN3, CTSB
Column: Data_Sheet_1.DOCX-0-Autophagy_genes_1
Caption: A list of 232 autophagy genes  Click here for additional data file

Genes (30): CTSD, CTSL, CX3CL1, CXCR4, DAPK1, DAPK2, DDIT3, DIRAS3, DLC1, DNAJB1, DNAJB9, DRAM1, EDEM1, EEF2, EEF2K, EGFR, EIF2AK2, EIF2AK3, EIF2S1, EIF4EBP1, EIF4G1, ERBB2, ERN1, ERO1A, FADD, FAS, FKBP1A, FKBP1B, FOS, SUPT20H
Column: Data_Sheet_1.DOCX-0-Autophagy_genes_2
Caption: A list of 232 autophagy genes  Click here for additional data file

Genes (30): FOXO1, FOXO3, GAA, GABARAP, GABARAPL1, GABARAPL2, GAPDH, GNAI3, GOPC, GRID1, GRID2, HDAC1, HDAC6, HGS, HIF1A, HSP90AB1, HSPA5, HSPA8, HSPB8, IFNG, IKBKB, IKBKE, IL24, IRGM, ITGA3, ITGA6, ITGB1, ITGB4, ITPR1, RACK1
Column: Data_Sheet_1.DOCX-0-Autophagy_genes_3
Caption: A list of 232 autophagy genes  Click here for additional data file

Genes (30): ATG13, ATG14, KIF5B, KLHL24, LAMP1, LAMP2, MAP1LC3A, MAP1LC3B, MAP1LC3C, MAP2K7, MAPK1, MAPK3, MAPK8, MAPK8IP1, MAPK9, MBTPS2, MLST8, MTMR14, MTOR, MYC, NAF1, NAMPT, NBR1, NCKAP1, NFE2L2, NFKB1, NKX2-3, NLRC4, NPC1, RUBCN
Column: Data_Sheet_1.DOCX-0-Autophagy_genes_4
Caption: A list of 232 autophagy genes  Click here for additional data file

Genes (30): NRG1, NRG2, NRG3, P4HB, PARP1, PEA15, PELP1, PEX14, PEX3, PIK3C3, PIK3R4, PINK1, PPP1R15A, PRKAB1, PRKAR1A, PRKCD, PRKCQ, PRKN, PTEN, PTK6, RAB11A, RAB1A, RAB24, RAB33B, RAB5A, RAB7A, RAC1, RAF1, RB1, RB1CC1
Column: Data_Sheet_1.DOCX-0-Autophagy_genes_5
Caption: A list of 232 autophagy genes  Click here for additional data file

Genes (29): RELA, RGS19, RHEB, RPS6KB1, RPTOR, SAR1A, SERPINA1, SESN2, SH3GLB1, SIRT1, SIRT2, SPHK1, SPNS1, SQSTM1, ST13, STK11, TBK1, TM9SF1, TMEM74, TNFSF10, TP53, TP53INP2, TP63, TP73, TSC1, TSC2, TUSC1, ULK1, VMP1
Column: Data_Sheet_1.DOCX-0-Autophagy_genes_6
Caption: A list of 232 autophagy genes  Click here for additional data file

Genes (13): ULK2, ULK3, USP10, UVRAG, VAMP3, VAMP7, VEGFA, WDFY3, WDR45, WDR45B, WIPI1, WIPI2, ZFYVE1
Column: Data_Sheet_1.DOCX-0-Autophagy_genes_7
Caption: A list of 232 autophagy genes  Click here for additional data file

Paper: PMC8712323
